Paper: PMC12518996
Source: Rummagene, which extracts columns of genes from supplementary tables. Genes are given as human symbols even where the study used another organism, and not in the table's order.

Column: fphar-16-1636919.nxml-TABLE_1-CYP_isoform
Genes (9): CYP1A2 CYP2A6 CYP2B6 CYP2C19 CYP2C8 CYP2C9 CYP2D6 CYP2E1 CYP3A4

Column: fphar-16-1636919.nxml-TABLE_5-Enzyme
Genes (5): ACOX1 FMO1 FMO3 MAOA MAOB

Column: fphar-16-1636919.nxml-TABLE_7-CYP_Isoform
Genes (10): CYP1A2 CYP2A6 CYP2B6 CYP2C19 CYP2C8 CYP2C9 CYP2D6 CYP2E1 CYP3A4 CYP3A5
